Gene lists read by software from the paper's tables and supplementary files (Rummagene). Names were converted to human gene symbols, whatever the organism studied; row order is not kept.

Genes (861): A1BG, ABI3BP, ABRACL, ACAN, ACE, ACLY, ACTB, ACTBL2, ACTC1, ACTN1, ACTN4, ACTR2, ACTR3, ADA2, ADAMDEC1, ADAMTS13, ADAMTSL2, ADAMTSL4, ADGRF5, ADGRG6, ADGRL4, ADH5, ADIPOQ, AFM, AGT, AHCY, AHSG, AK1, AK2, ALAD, ALCAM, ALDH1A1, ALDOA, ALDOB, ALOX12, AMBP, AMPD2, AMY2A, ANG, ANGPTL3, ANGPTL6, ANK1, ANPEP, ANTXR1, ANTXR2, ANXA1, ANXA11, ANXA2, ANXA3, ANXA4, ANXA5, ANXA6, AOC3, AP2B1, APCS, APMAP, APOA2, APOA4, APOB, APOC1, APOC2, APOC3, APOC4, APOD, APOE, APOF, APOH, APOL1, APOM, APP, ARF5, ARHGAP1, ARHGAP18, ARHGAP45, ARHGDIA, ARHGDIB, ARPC1B, ARPC2, ARPC3, ARPC4, ARPC5, ARRB1, ATF6B, ATIC, ATP5F1A, ATP5F1B, ATRN, AXL, AZGP1, B2M, B3GNT2, B3GNT8, B4GAT1, BASP1, BCHE, BID, BIN2, BLMH, BLVRA, BLVRB, BPGM, BST1, BTD, C1QA, C1QB, C1QC, C1QTNF3, C1R, C1RL, C1S, C1orf56, C2, C3, C4A, C4B, C4BPA, C4BPB, C5, C6, C7, C8A, C8B, C8G, C9, CA1, CA2, CA3, CACNA2D1, CADM1, CALD1, CALM1, CALML5, CALR, CALU, CAMK1, CAMP, CAND1, CAP1, CAPN1, CAPNS1, CAPZA1, CAPZA2, CAPZB, CAST, CAT, CAVIN2, CCL14, CCL5, CCN2, CCN5, CCT2, CCT3, CCT4, CCT5, CCT6A, CCT7, CCT8, CD109, CD14, CD163, CD248, CD36, CD44, CD55, CD58, CD59, CD5L, CD93, CD99, CDC42, CDH1, CDH13, CDH2, CDH5, CETP, CFB, CFD, CFH, CFHR1, CFHR2, CFHR3, CFHR4, CFHR5, CFI, CFL1, CFP, CHGA, CHI3L1, CHL1, CILP2, CKM, CLEC3B, CLIC1, CLIC4, CLSTN1, CLTA, CLTC, CLU, CMPK1, CNDP1, CNDP2, CNN2, CNTFR, CNTN1, CNTN3, CNTN4, COL18A1, COL1A1, COL1A2, COL6A1, COL6A3, COLEC10, COLEC11, COMP, CORO1A, CORO1B, CORO1C, COTL1, CP, CPA1, CPB2, CPN1, CPN2, CPQ, CR2, CRELD1, CRISP3, CRKL, CRLF3, CRP, CRTAC1, CS, CSF1R, CSK, CSRP1, CST3, CST6, CTBS, CTSB, CTSC, CTSD, CTSF, CTSH, CTSS, CTSZ, CTTN, CYCS, CYFIP1, CYRIB, DAG1, DARS1, DBH, DBI, DBN1, DBNL, DCTN1, DCTN2, DDT, DECR1, DEFA1, DIAPH1, DKK3, DMTN, DNM1L, DPEP2, DPP4, DPYSL2, DSC1, DSG2, DSTN, DTD1, DUSP3, ECM1, EEF1A1, EEF1B2, EEF1D, EEF1G, EFEMP1, EGFR, EHD1, EHD3, EIF4A1, EIF5A, EMILIN1, ENDOD1, ENG, ENO1, ENO2, ENPEP, ENPP2, EPB41, EPB42, EPS15L1, ERAP1, ERAP2, ERP29, ERP44, ESD, EXT1, EXT2, EXTL2, F10, F11, F12, F13A1, F13B, F2, F5, F7, F8, F9, FABP4, FABP5, FAH, FAM20C, FAM3C, FAP, FBLN1, FBLN5, FBN1, FCGBP, FCGR3A, FCGR3B, FCN1, FCN2, FCN3, FCRL5, FDPS, FERMT3, FETUB, FGFR1, FGL1, FGL2, FHL1, FHOD1, FKBP1A, FKBP2, FLII, FLNA, FLT4, FN1, FSTL1, FTL, FUCA1, FUCA2, FYB1, G6PD, GALNT2, GANAB, GAPDH, GBE1, GC, GDI1, GDI2, GGH, GLIPR2, GLOD4, GMPR, GNB2, GNPTG, GOLM1, GOT1, GP1BA, GP1BB, GP5, GP6, GPI, GPLD1, GPNMB, GPX1, GPX3, GRAP2, GRB2, GRN, GSN, GSPT1, GSR, GSTO1, GSTP1, H2AC4, H4C1, H6PD, HABP2, HBA1, HBB, HBD, HBG1, HCLS1, HEG1, HEXB, HGFAC, HK1, HLA-A, HLA-B, HNRNPA2B1, HPCAL1, HPR, HPRT1, HPSE, HPX, HRG, HSP90AA1, HSP90AB1, HSP90B1, HSPA1A, HSPA4, HSPA5, HSPA8, HSPA9, HSPB1, HSPD1, HSPE1, HSPG2, HYOU1, ICAM1, ICAM2, ICAM3, ICOSLG, IDH1, IDH2, IGF1, IGF2, IGF2R, IGFALS, IGFBP1, IGFBP2, IGFBP3, IGFBP4, IGFBP5, IGFBP6, IGFBP7, IGLL1, IL1RAP, IL6ST, ILK, IMPA1, INF2, IQGAP2, ISLR, ISOC1, ITGA2, ITGA2B, ITGA6, ITGB1, ITGB3, ITIH1, ITIH2, ITIH3, ITIH4, ITLN1, JCHAIN, KIF2A, KIT, KLKB1, KNG1, KPNB1, KRT1, KRT10, KRT14, KRT2, KRT6A, KRT9, L1CAM, LAMA2, LAMB1, LAMC1, LAMP1, LAMP2, LASP1, LBP, LCAT, LCN2, LCP1, LCP2, LDHA, LDHB, LDLR, LGALS1, LGALS3, LGALS3BP, LGALSL, LILRA2, LILRA3, LIMS1, LMAN2, LPA, LRG1, LRP1, LRRFIP2, LSP1, LTA4H, LTBP1, LTF, LUM, LYVE1, LYZ, MAN1A1, MAN2A1, MANF, MANSC1, MAPK1, MAPRE1, MAPRE2, MARCKS, MARCO, MASP1, MASP2, MB, MBL2, MCAM, MDH1, MDH2, ME2, MEGF10, MEGF8, MEGF9, MERTK, MET, MINPP1, MMP2, MMP9, MMRN1, MMRN2, MPO, MPP1, MRC1, MRC2, MSN, MST1, MTPN, MYH9, MYL12B, MYL6, MYL9, MYLK, MYOC, NAGLU, NAP1L1, NAPA, NAPRT, NBL1, NCAM1, NCAM2, NCK2, NECTIN1, NEGR1, NENF, NEO1, NEXN, NHERF1, NID1, NME1, NOTCH1, NOTCH2, NOTCH3, NPEPPS, NRCAM, NRGN, NRP1, NRP2, NSFL1C, NUCB1, OAF, OIT3, OLA1, OLFM1, ORM2, OSCAR, OSMR, OTUB1, P4HB, PA2G4, PACSIN2, PAFAH1B2, PAM, PARK7, PARVB, PCBP1, PCBP2, PCMT1, PCOLCE, PCSK9, PCYOX1, PDCD6IP, PDE5A, PDGFRB, PDIA3, PDIA4, PDIA5, PDIA6, PDLIM1, PDLIM5, PDLIM7, PEAR1, PEBP1, PEBP4, PECAM1, PEPD, PF4, PF4V1, PFKP, PFN1, PGAM1, PGD, PGK1, PGLS, PGLYRP2, PGM1, PGM2, PHB1, PI16, PIGR, PIP4K2A, PKHD1L1, PKM, PLA2G7, PLEK, PLG, PLS3, PLTP, PLXDC1, PLXDC2, PLXNB1, PLXNB2, PM20D1, PNP, PODXL, PON1, PON3, POSTN, PPBP, PPIA, PPIB, PPIF, PPP1CA, PPP2R1A, PRAP1, PRCP, PRDX1, PRDX2, PRDX3, PRDX6, PRG2, PRG4, PRKAR1A, PRKCSH, PROC, PROCR, PROS1, PROZ, PRSS2, PSAP, PSMA1, PSMA2, PSMA3, PSMA4, PSMA5, PSMA6, PSMA7, PSMB1, PSMB2, PSMB3, PSMB6, PSMB8, PSME1, PSME2, PSTPIP2, PTGDS, PTPA, PTPN6, PTPRC, PTPRF, PTPRG, PTPRJ, PTPRK, PTPRM, PVR, PYGB, PYGL, PZP, QSOX1, RAB11B, RAB14, RAB1B, RAB27B, RAB5B, RAB6A, RAB7A, RAC3, RAD23B, RAN, RANBP1, RAP1B, RARRES2, RASA3, RBP4, RDX, RECK, REG1A, RELN, RENBP, RGS10, RHOC, RNASE1, RNASE2, RNASE4, RNASET2, RNH1, ROBO4, ROCK2, RSU1, RTN4RL2, S100A4, S100A8, S100A9, SAA1, SAA2, SAA4, SARS1, SBSN, SELE, SELENBP1, SELENOP, SELL, SELP, SEMA4B, SEMA7A, SEPTIN11, SEPTIN2, SEPTIN6, SEPTIN7, SERPINA10, SERPINA11, SERPINA3, SERPINA4, SERPINA5, SERPINA6, SERPINA7, SERPINB1, SERPINB6, SERPINB9, SERPINC1, SERPIND1, SERPINE1, SERPINF1, SERPINF2, SERPING1, SH3BGRL, SH3BGRL2, SH3BGRL3, SHBG, SIRPA, SKAP2, SKP1, SLC38A10, SLC3A2, SLC4A1, SLPI, SNAP23, SND1, SNED1, SNX12, SNX3, SOD1, SOD2, SOD3, SPARC, SPARCL1, SPINK5, SPP2, SPTA1, SPTAN1, SPTB, SPTBN1, SRC, SRGN, SSC5D, ST13, STAB1, STIP1, STOM, STXBP2, SULT1A1, SVEP1, TAGLN2, TALDO1, TBCA, TCN2, TCP1, TFRC, TGFB1, TGFBI, TGOLN2, THBS1, THBS4, TIE1, TIMP1, TIMP2, TJP2, TKT, TLN1, TMOD3, TMSB10, TMSB4X, TNC, TNXB, TPD52L2, TPI1, TPM1, TPM2, TPM3, TPM4, TPP1, TPP2, TREML1, TTR, TUBA1B, TUBA4A, TUBA8, TUBB, TUBB1, TUBB4B, TWF2, TXN, TXNDC5, TXNL1, TYMP, UBA1, UBA7, UBASH3B, UBB, UBE2L3, UBE2N, UBE2V1, UGP2, UMOD, UNC13D, USP14, VAPA, VASN, VASP, VCAM1, VCL, VCP, VIM, VNN1, VSIG4, VTN, VWF, WARS1, WAS, WDR1, WDR44, YWHAB, YWHAE, YWHAG, YWHAH, YWHAQ, YWHAZ, ZNF185, ZYX
Column: mmc2.xlsx-Sheet_1-Gene; mmc6.xlsx-Sheet_1-Gene_name; mmc7.xlsx-Sheet_1-Gene_name

Genes (99): ABI3BP, ACAN, ADA2, ADAMTSL4, ADGRG6, ADIPOQ, ALCAM, ANG, ANXA1, AOC3, ARHGAP1, ARHGAP18, B2M, C1QC, CADM1, CCT2, CCT5, CCT6A, CCT8, CD14, CD163, CD44, CDC42, CHL1, CNTN4, CR2, CSF1R, CTSB, DKK3, DPEP2, ENG, ERP44, EXT1, EXT2, F8, FCN3, FLT4, GANAB, GGH, GNB2, GOLM1, GOT1, GRN, GSPT1, H4C1, HCLS1, HLA-B, HNRNPA2B1, ICAM1, ICAM3, ICOSLG, IGFBP2, IL6ST, ILK, ITGA2, LAMB1, LCP1, LCP2, LGALS3BP, LILRA3, LIMS1, LRP1, LTF, MARCO, MASP1, MERTK, MET, NAPA, NRP1, NRP2, OIT3, PCMT1, PDE5A, PDIA6, PF4V1, PPP1CA, PRKAR1A, PSTPIP2, PTPN6, PTPRC, RAP1B, RELN, RHOC, RSU1, SELL, SEMA7A, SEPTIN6, SEPTIN7, SERPINA7, SERPING1, SND1, SOD3, TLN1, TNC, TUBA8, TUBB1, TUBB4B, UNC13D, VCAM1
Column: mmc3.xlsx-Sheet_1-Gene_name

Genes (12): ANXA1, B2M, CD163, CD163L1, EXT2, F8, FLT4, GOLM1, HLA-B, LGALS3BP, LILRA3, MARCO
Column: mmc4.xlsx-Sheet_1-PLWH1

Genes (18): ANG, ANXA1, B2M, CD163, CD163L1, GOLM1, GRN, HLA-B, HLA-C, ICAM3, IGFBP2, LGALS3BP, LILRA3, LTF, MARCO, MASP1, RNASE4, VCAM1
Column: mmc4.xlsx-Sheet_1-Unnamed_1

Genes (50): ACAN, ALCAM, ARHGAP18, B2M, CD14, CD163, CD163L1, CD44, CDC42, CHL1, CSF1R, CTSB, DKK3, ENG, EXT1, FLT4, GGH, GOLM1, GSPT1, HLA-B, ICAM1, ICOSLG, IL6ST, ITGA2, LCP2, LILRA3, LIMS1, LIMS3, LRP1, MARCO, MERTK, MET, NAPA, NRP1, NRP2, PDIA6, PEX26, PPM1J, PPP1CA, PSTPIP2, PTPN6, RELN, RHOC, RSU1, SELL, SEMA7A, SERPING1, SND1, TNC, TUBA8
Column: mmc4.xlsx-Sheet_1-PLWH2

Genes (62): ABI3BP, ACAN, ADAMTSL4, ALCAM, AOC3, ARHGAP18, B2M, C1QC, CADM1, CD14, CD163, CD163L1, CD44, CNTN4, CR2, CTSB, DKK3, DPEP2, ENG, ERP44, EXT1, GGH, GOLM1, GOT1, GRN, GSPT1, HLA-B, HLA-C, ICAM1, ICAM3, ICAM4, ICOSLG, IGFBP2, IL6ST, ILK, LAMB1, LCP2, LILRA3, LRP1, MARCO, MERTK, MET, NAPA, NRP1, NRP2, PDE5A, PDIA6, PF4V1, PRKAR1A, PSTPIP2, PTPRC, RELN, RHOC, RSU1, SELL, SEMA7A, SERPINA7, SERPING1, SOD3, TNC, TUBB4B, VCAM1
Column: mmc4.xlsx-Sheet_1-Unnamed_4

Genes (8): B2M, CD163, CD163L1, FLT4, GOLM1, HLA-B, LILRA3, MARCO
Column: mmc4.xlsx-Sheet_1-PLWH_Shared_PLWH1_and_PLWH2

Genes (12): B2M, CD163, CD163L1, GOLM1, GRN, HLA-B, HLA-C, ICAM3, IGFBP2, LILRA3, MARCO, VCAM1
Column: mmc4.xlsx-Sheet_1-Unnamed_7

Genes (597): A1BG, ABI3BP, ACAN, ACE, ACTB, ACTC1, ACTN1, ACTN4, ACTR2, ACTR3, ADA2, ADAMDEC1, ADAMTS13, ADAMTSL2, ADAMTSL4, ADGRF5, ADGRG6, ADIPOQ, AFM, AGT, AHSG, AK1, ALAD, ALCAM, ALDH1A1, ALDOA, ALDOB, AMBP, AMY2A, ANG, ANGPTL3, ANGPTL6, ANK1, ANPEP, ANXA1, ANXA2, ANXA3, ANXA5, ANXA6, AOC3, APCS, APMAP, APOA2, APOA4, APOB, APOC1, APOC2, APOC3, APOC4, APOD, APOE, APOF, APOH, APOL1, APOM, APP, ARHGDIB, ARPC1B, ARPC2, ARPC3, ARPC4, ATP5F1B, ATRN, AXL, AZGP1, B2M, B3GNT2, B3GNT8, B4GAT1, BASP1, BCHE, BLMH, BLVRB, BPGM, BST1, BTD, C1QA, C1QB, C1QC, C1R, C1RL, C1S, C2, C3, C4A, C4B, C4BPA, C4BPB, C5, C6, C7, C8A, C8B, C8G, C9, CA1, CA2, CACNA2D1, CADM1, CALD1, CALR, CALU, CAMP, CAP1, CAPN1, CAPNS1, CAT, CAVIN2, CCL14, CCN5, CD109, CD14, CD163, CD248, CD36, CD44, CD55, CD59, CD5L, CD93, CDC42, CDH1, CDH13, CDH2, CDH5, CETP, CFB, CFD, CFH, CFHR1, CFHR2, CFHR3, CFHR4, CFHR5, CFI, CFL1, CFP, CHGA, CHI3L1, CHL1, CKM, CLEC3B, CLIC1, CLSTN1, CLTC, CLU, CNDP1, CNN2, CNTFR, CNTN1, CNTN4, COL18A1, COL1A1, COL6A1, COL6A3, COLEC10, COLEC11, COMP, CORO1A, CORO1C, COTL1, CP, CPB2, CPN1, CPN2, CPQ, CR2, CRISP3, CRP, CRTAC1, CSF1R, CST3, CST6, CTBS, CTSB, CTSD, CTSS, CTSZ, CTTN, CYCS, DAG1, DBH, DBI, DDT, DKK3, DMTN, DNM1L, DPEP2, DPP4, DSC1, DSG2, ECM1, EEF1G, EFEMP1, EGFR, EHD3, EIF4A1, EIF5A, ENG, ENO1, ENPEP, ENPP2, ERAP1, ERP44, EXTL2, F10, F11, F12, F13A1, F13B, F2, F5, F7, F8, F9, FAH, FAM20C, FAM3C, FAP, FBLN1, FBLN5, FBN1, FCGBP, FCGR3A, FCGR3B, FCN2, FCN3, FCRL5, FERMT3, FETUB, FGFR1, FGL1, FGL2, FKBP1A, FLNA, FLT4, FN1, FSTL1, FUCA1, FUCA2, G6PD, GANAB, GAPDH, GC, GDI2, GGH, GLIPR2, GNPTG, GOLM1, GOT1, GP1BA, GP5, GP6, GPI, GPLD1, GPNMB, GPX1, GPX3, GRB2, GRN, GSN, GSR, GSTO1, GSTP1, H6PD, HABP2, HBA1, HBB, HBD, HBG1, HEG1, HGFAC, HLA-A, HLA-B, HPR, HPX, HRG, HSP90AA1, HSP90AB1, HSP90B1, HSPA5, HSPA8, HSPB1, HSPG2, HYOU1, ICAM1, ICAM2, ICAM3, ICOSLG, IGF1, IGF2, IGF2R, IGFALS, IGFBP2, IGFBP3, IGFBP4, IGFBP5, IGFBP6, IGFBP7, IGLL1, IL1RAP, IL6ST, ILK, ISLR, ITGA2, ITGA2B, ITGB1, ITGB3, ITIH1, ITIH2, ITIH3, ITIH4, ITLN1, JCHAIN, KIT, KLKB1, KNG1, KRT1, KRT10, KRT14, KRT2, KRT6A, KRT9, L1CAM, LAMA2, LAMB1, LAMC1, LAMP1, LAMP2, LASP1, LBP, LCAT, LCN2, LCP1, LDHA, LDHB, LGALS1, LGALS3, LGALS3BP, LGALSL, LILRA2, LILRA3, LIMS1, LMAN2, LMNB1, LPA, LRG1, LRP1, LTA4H, LTBP1, LTF, LUM, LYVE1, LYZ, MAN1A1, MAN2A1, MAPRE1, MAPRE2, MARCO, MASP1, MASP2, MBL2, MCAM, MDH1, MEGF10, MEGF8, MEGF9, MERTK, MET, MINPP1, MMP2, MMP9, MMRN1, MMRN2, MPO, MRC1, MRC2, MSN, MST1, MTPN, MYH9, MYL6, MYL9, NAGLU, NBL1, NCAM1, NCAM2, NECTIN1, NEGR1, NENF, NEO1, NHERF1, NID1, NME1, NOTCH1, NOTCH2, NOTCH3, NRCAM, NRP1, NRP2, NUCB1, OAF, OIT3, OLFM1, ORM2, OSCAR, OSMR, P4HB, PAM, PARK7, PARVB, PCBP1, PCMT1, PCOLCE, PCSK9, PCYOX1, PDCD1LG2, PDGFRB, PDIA3, PDIA4, PDIA6, PDLIM1, PEAR1, PEBP1, PEBP4, PECAM1, PEPD, PF4, PF4V1, PFN1, PGAM1, PGD, PGK1, PGLS, PGLYRP2, PGM1, PI16, PIGR, PKM, PLA2G7, PLEK, PLG, PLTP, PLXDC1, PLXDC2, PLXNB1, PLXNB2, PNP, PODXL, PON1, PON3, POSTN, PPBP, PPIA, PPIB, PPP1CA, PRAP1, PRCP, PRDX1, PRDX2, PRDX6, PRG2, PRG4, PRKAR1A, PRKCSH, PROC, PROCR, PROS1, PROZ, PSAP, PSMA1, PSMA3, PSMA5, PSMB2, PSMB8, PTGDS, PTPRC, PTPRF, PTPRG, PTPRJ, PTPRM, PVR, PYGL, PZP, QSOX1, RAD23B, RAN, RAP1B, RARRES2, RBP4, RDX, RECK, REG1A, RELN, RHOC, RNASE1, RNASE4, RNH1, ROBO4, RSU1, RTN4RL2, S100A4, S100A8, S100A9, SAA2, SAA4, SBSN, SELENBP1, SELENOP, SELL, SELP, SEMA4B, SERPINA10, SERPINA11, SERPINA3, SERPINA4, SERPINA5, SERPINA6, SERPINA7, SERPINB1, SERPINC1, SERPIND1, SERPINF1, SERPINF2, SERPING1, SH3BGRL, SH3BGRL2, SH3BGRL3, SHBG, SIRPA, SLC38A10, SLC3A2, SLC4A1, SLPI, SNED1, SOD1, SOD2, SOD3, SPARC, SPARCL1, SPP2, SPTA1, SPTB, SRC, SRI, SSC5D, ST13, STAB1, STIP1, SULT1A1, SVEP1, TAGLN2, TALDO1, TFRC, TGFB1, TGFBI, TGOLN2, THBS1, THBS4, TIE1, TIMP1, TIMP2, TKT, TLN1, TNC, TNXB, TPI1, TPM1, TPM3, TPM4, TTR, TUBA1B, TUBA4A, TUBB1, TUBB4B, TWF2, TXN, TXNDC5, TYMP, UBE2L3, UMOD, VASN, VASP, VCAM1, VCL, VCP, VIM, VNN1, VTN, VWF, WARS1, WDR1, YWHAE, YWHAG, YWHAH, YWHAZ, ZYX
Column: mmc5.xlsx-Sheet_1-Gene_name

Genes (335): ABRACL, ACLY, ACTB, ACTBL2, ACTC1, ACTN1, ACTN4, ACTR2, ACTR3, ADH5, AHCY, AK1, AK2, ALAD, ALDOA, ALOX12, ANXA2, ANXA3, ANXA5, ANXA6, APP, ARF5, ARHGAP1, ARHGAP18, ARHGDIA, ARHGDIB, ARPC1B, ARPC2, ARPC3, ARPC4, ARPC5, ARRB1, ATIC, ATP5F1A, ATP5F1B, BID, BIN2, BLVRA, CALD1, CALM1, CALR, CALU, CAND1, CAP1, CAPN1, CAPNS1, CAPZA1, CAPZA2, CAPZB, CAVIN2, CCL5, CCT2, CCT3, CCT4, CCT5, CCT6A, CCT8, CD36, CDC42, CFL1, CLIC1, CLIC4, CLTA, CLTC, CNDP2, CNN2, CORO1A, CORO1B, CORO1C, COTL1, CRKL, CSRP1, CTTN, CYCS, CYFIP1, CYRIB, DARS1, DBI, DBN1, DBNL, DCTN2, DIAPH1, DMTN, DNM1L, DPYSL2, EEF1A1, EEF1B2, EEF1G, EHD1, EHD3, EIF4A1, EIF5A, EMILIN1, ENDOD1, ENO1, ERP29, ERP44, ESD, F13A1, FABP5, FDPS, FERMT3, FHL1, FHOD1, FKBP1A, FLNA, FYB1, G6PD, GANAB, GAPDH, GDI1, GDI2, GLOD4, GMPR, GNB2, GP1BB, GP5, GP6, GPI, GPX1, GRB2, GSPT1, GSTO1, GSTP1, H2AC4, HCLS1, HK1, HNRNPA2B1, HPCAL1, HPSE, HSP90AA1, HSP90AB1, HSP90B1, HSPA1A, HSPA4, HSPA5, HSPA8, HSPA9, HSPB1, HSPD1, HSPE1, IDH1, IDH2, ILK, IQGAP2, ISOC1, ITGA2B, ITGA6, ITGB3, KIF2A, KPNB1, LASP1, LCP2, LDHA, LDHB, LGALS1, LGALSL, LIMS1, LRRFIP2, LTBP1, MANF, MAPRE1, MAPRE2, MDH1, MDH2, MMRN1, MPO, MPP1, MSN, MTPN, MYH9, MYL12B, MYL6, MYL9, MYLK, NAP1L1, NAPA, NAPRT, NCK2, NEXN, NHERF1, NME1, NPEPPS, NRGN, NSFL1C, P4HB, PA2G4, PAFAH1B2, PARK7, PARVB, PCMT1, PDCD6IP, PDE5A, PDIA3, PDIA4, PDIA5, PDIA6, PDLIM1, PDLIM5, PDLIM7, PEBP1, PF4, PF4V1, PFKP, PFN1, PGAM1, PGD, PGK1, PGLS, PGM1, PGM2, PIP4K2A, PKM, PLEK, PNP, PPBP, PPIA, PPIB, PPP1CA, PPP2R1A, PRDX1, PRDX3, PRDX6, PRKAR1A, PRKCSH, PSMA1, PSMA2, PSMA3, PSMA5, PSMB8, PSME1, PSME2, PSTPIP2, PTPA, PTPN6, PYGB, PYGL, RAB11B, RAB14, RAB1B, RAB27B, RAB5B, RAB6A, RAB7A, RAC3, RAD23B, RAN, RANBP1, RAP1B, RASA3, RDX, RENBP, RHOC, RNH1, ROCK2, RSU1, S100A4, SARS1, SELP, SEPTIN6, SEPTIN7, SERPINB1, SERPINB6, SERPINE1, SH3BGRL, SH3BGRL2, SH3BGRL3, SKAP2, SKP1, SNAP23, SND1, SNX12, SNX3, SOD1, SOD2, SPARC, SPTAN1, SRC, SRGN, ST13, STIP1, STXBP2, SULT1A1, TAGLN2, TALDO1, TBCA, TCP1, TGFB1, THBS1, TJP2, TKT, TLN1, TMOD3, TMSB10, TMSB4X, TPD52L2, TPI1, TPM1, TPM2, TPM3, TPM4, TPP2, TREML1, TUBA1B, TUBA4A, TUBA8, TUBB, TUBB1, TUBB4B, TWF2, TXN, TXNDC5, TXNL1, TYMP, UBA1, UBASH3B, UBB, UBE2L3, UBE2N, UBE2V1, UGP2, UNC13D, USP14, VASP, VCL, VCP, WDR1, WDR44, YWHAB, YWHAE, YWHAG, YWHAH, YWHAQ, YWHAZ, ZYX
Column: mmc8.xlsx-Sheet_1-Module_1

Genes (231): ABI3BP, ACAN, ACE, ADA2, ADAMDEC1, ADAMTSL2, ADAMTSL4, ADGRF5, ADGRG6, ADGRL4, ADIPOQ, ALCAM, ALDOB, AMY2A, ANPEP, ANTXR1, AOC3, APOA4, ATF6B, AXL, B3GNT2, BASP1, BST1, C1QTNF3, C7, CACNA2D1, CADM1, CCL14, CCN5, CD109, CD163, CD248, CD44, CD55, CD58, CD59, CD5L, CD93, CD99, CDH1, CDH13, CDH2, CDH5, CHGA, CHL1, CILP2, CLSTN1, CNTFR, CNTN1, CNTN3, CNTN4, COL1A1, COL1A2, COL6A1, COL6A3, COLEC11, COMP, CPA1, CPQ, CR2, CRELD1, CRISP3, CRP, CSF1R, CTSB, CTSD, CTSH, CTSZ, DAG1, DKK3, DPEP2, DPP4, DSC1, DSG2, ECM1, EFEMP1, EGFR, ENG, ENPEP, ENPP2, EXT1, F8, FABP4, FAH, FAM3C, FAP, FBLN1, FBLN5, FBN1, FCGBP, FCGR3A, FCRL5, FGFR1, FGL1, FGL2, FLT4, FSTL1, FUCA1, FUCA2, GALNT2, GNPTG, GOLM1, GOT1, GPNMB, GRN, HEG1, HEXB, HSPG2, HYOU1, ICAM1, ICAM2, ICAM3, ICOSLG, IGF2R, IGFBP1, IGFBP2, IGFBP4, IGFBP6, IGFBP7, IL6ST, ISLR, ITGA2, ITGB1, ITLN1, JCHAIN, KIT, L1CAM, LAMA2, LAMB1, LAMC1, LAMP1, LAMP2, LCN2, LDLR, LGALS3BP, LILRA2, LRP1, LSP1, LTA4H, LUM, LYVE1, MANSC1, MARCO, MBL2, MCAM, MEGF10, MEGF8, MEGF9, MERTK, MET, MMP2, MRC1, MRC2, NBL1, NCAM1, NCAM2, NECTIN1, NEGR1, NEO1, NOTCH1, NOTCH2, NOTCH3, NRCAM, NRP1, NRP2, NUCB1, OLFM1, OSCAR, OSMR, PAM, PCOLCE, PDGFRB, PEAR1, PEPD, PI16, PIGR, PLA2G7, PLXDC1, PLXDC2, PLXNB1, PLXNB2, PODXL, PRAP1, PRCP, PROCR, PTGDS, PTPRC, PTPRF, PTPRG, PTPRJ, PTPRK, PTPRM, PVR, QSOX1, RECK, RELN, RNASE1, RNASE2, RNASET2, ROBO4, RTN4RL2, SBSN, SELE, SELL, SEMA4B, SEMA7A, SIRPA, SLC38A10, SLC3A2, SLPI, SNED1, SOD3, SPARCL1, SPINK5, SSC5D, STAB1, SVEP1, TCN2, TGFBI, TGOLN2, THBS4, TIE1, TIMP1, TIMP2, TNC, TNXB, UMOD, VASN, VCAM1, VNN1, VSIG4
Column: mmc8.xlsx-Sheet_1-Module_2

Genes (186): A1BG, ADAMTS13, AFM, AGT, AHSG, AMBP, ANG, ANGPTL3, ANGPTL6, ANTXR2, APCS, APMAP, APOA2, APOB, APOC1, APOC2, APOC3, APOC4, APOD, APOE, APOF, APOH, APOL1, APOM, ATRN, AZGP1, B2M, B3GNT8, B4GAT1, BCHE, BPGM, BTD, C1QA, C1QB, C1QC, C1R, C1RL, C1S, C1orf56, C2, C3, C4A, C4B, C4BPA, C4BPB, C5, C6, C8A, C8B, C8G, C9, CA1, CA3, CAMP, CD14, CETP, CFB, CFD, CFH, CFHR2, CFHR3, CFHR4, CFHR5, CFI, CFP, CLEC3B, CLU, CNDP1, COL18A1, COLEC10, CP, CPB2, CPN1, CPN2, CRTAC1, CST3, CST6, CTBS, CTSF, CTSS, DBH, ERAP2, EXT2, EXTL2, F10, F11, F12, F13B, F2, F5, F7, F9, FAM20C, FCN2, FCN3, FETUB, GC, GGH, GLIPR2, GPLD1, GPX3, GSN, H6PD, HABP2, HBA1, HBB, HBD, HBG1, HGFAC, HPR, HPX, HRG, IGF1, IGF2, IGFALS, IGFBP3, IGFBP5, IL1RAP, ITIH1, ITIH2, ITIH3, ITIH4, KLKB1, KNG1, LBP, LCAT, LCP1, LGALS3, LILRA3, LMAN2, LRG1, LYZ, MAN1A1, MAN2A1, MASP1, MASP2, MINPP1, MMRN2, MST1, MYOC, NAGLU, OAF, OIT3, ORM2, PCSK9, PCYOX1, PEBP4, PGLYRP2, PLG, PLTP, PON1, PON3, POSTN, PRDX2, PRG2, PRG4, PROC, PROS1, PROZ, PRSS2, PZP, RARRES2, RBP4, REG1A, RNASE4, SAA2, SAA4, SELENBP1, SELENOP, SERPINA10, SERPINA11, SERPINA3, SERPINA4, SERPINA5, SERPINA6, SERPINA7, SERPINC1, SERPIND1, SERPINF1, SERPINF2, SERPING1, SHBG, SPP2, TFRC, TTR, VTN
Column: mmc8.xlsx-Sheet_1-Unnamed_7

Genes (198): ACAN, ACTN1, ADAMDEC1, ADAMTSL2, ADGRF5, ADH5, AK1, ALAD, ALDH1A1, ALDOB, AMY2A, ANPEP, ANTXR1, ANTXR2, ARHGAP1, ATP5F1B, B3GNT2, BLMH, CA2, CA3, CADM1, CALR, CAST, CAT, CCN2, CCN5, CCT5, CD248, CD93, CDH1, CDH2, CDH5, CHGA, CILP2, CLIC4, CLSTN1, CLTC, CNDP2, CNTN1, CNTN4, COL18A1, COL1A1, COMP, CRKL, CRTAC1, CSF1R, CSRP1, CST6, CTSH, CYCS, DAG1, DARS1, DDT, DKK3, DSC1, DSG2, ECM1, EEF1B2, EFEMP1, EIF5A, ENG, ENPEP, EPB41, FABP4, FAH, FBLN1, FBLN5, FLNA, GALNT2, GGH, GMPR, GOLM1, GOT1, GP6, GPNMB, GSTO1, H6PD, HNRNPA2B1, HPCAL1, HPRT1, HSP90AB1, HSP90B1, HSPA8, HSPA9, HSPB1, HSPE1, HSPG2, ICAM1, ISOC1, ITGA2, KIT, KRT1, LAMP1, LDHB, LDLR, LGALSL, LRP1, LUM, LYVE1, MAPRE2, MARCO, MB, MDH1, MDH2, MINPP1, MMRN2, MRC1, MRC2, NAP1L1, NBL1, NCK2, NECTIN1, NEGR1, NOTCH3, NRCAM, NRGN, NRP1, NRP2, OAF, OLA1, OLFM1, OSMR, P4HB, PA2G4, PAFAH1B2, PAM, PARK7, PCMT1, PDE5A, PDIA4, PDIA5, PDIA6, PDLIM1, PEBP1, PECAM1, PGM1, PGM2, PIGR, PIP4K2A, PKM, PLXDC2, PNP, PRDX1, PRDX6, PRSS2, PSMA1, PSMA2, PSMA3, PSMA6, PSMA7, PSMB2, PSMB6, PSME2, RAB14, RAB27B, RAC3, RAN, RANBP1, RDX, REG1A, RNASE1, ROBO4, ROCK2, SBSN, SELE, SEMA4B, SEMA7A, SH3BGRL, SH3BGRL2, SOD1, SOD2, SPINK5, ST13, STAB1, SVEP1, TBCA, TCP1, THBS4, TIE1, TIMP2, TMOD3, TNC, TPI1, TXN, TXNDC5, UBASH3B, UBE2N, UGP2, UMOD, USP14, VASN, VCAM1, VCL, VIM, WARS1, YWHAB, YWHAG, YWHAH
Column: mmc9.xlsx-Sheet1-Unnamed_1

Genes (139): A1BG, ADAMTS13, ADIPOQ, AFM, AHSG, ALCAM, AMBP, ANG, ANXA1, ANXA2, APCS, APOA2, APOA4, APOC1, APOC2, APOC3, APOD, APOE, APOF, APOH, APOL1, APOM, AZGP1, BCHE, C1QC, C1RL, C1S, C1orf56, C2, C3, C4BPA, C4BPB, C5, C6, C7, C8G, C9, CCL14, CD5L, CFB, CFD, CFHR2, CFHR3, CFHR4, CFHR5, CFI, CLEC3B, CNDP1, COLEC10, COLEC11, CPB2, CRP, CST3, CTSB, DPP4, EGFR, ENPP2, ERAP2, F10, F11, F13B, F2, F7, F8, F9, FAP, FCN2, FCN3, FCRL5, FETUB, FGL1, FLT4, GC, GPI, GSN, HGFAC, HPX, HRG, IGFALS, IGFBP1, IGFBP2, IGFBP4, IGFBP5, IGFBP6, IGFBP7, IGLL1, ITIH1, ITIH2, ITIH3, ITIH4, ITLN1, JCHAIN, KNG1, LBP, LCAT, LGALS3BP, LTF, LYZ, MANF, MASP1, MBL2, MET, NENF, NUCB1, OIT3, PCSK9, PGLYRP2, PLA2G7, PLG, PLTP, PON1, PPIA, PROC, PROS1, PZP, RARRES2, RBP4, RNASE4, SAA4, SERPINA10, SERPINA11, SERPINA3, SERPINA4, SERPINA5, SERPINA7, SERPINC1, SERPIND1, SERPINE1, SERPINF2, SERPING1, SHBG, SLPI, SOD3, SPARC, TCN2, TFRC, TIMP1, VTN, VWF
Column: mmc9.xlsx-Sheet1-Unnamed_5

Genes (452): ABI3BP, ABRACL, ACAN, ACTB, ACTBL2, ACTC1, ACTN1, ACTN4, ACTR2, ADAMDEC1, ADAMTSL2, ADAMTSL4, ADGRF5, ADGRG6, ADGRL4, AHCY, AK1, AK2, ALAD, ALDH1A1, ALDOA, ALDOB, ALOX12, AMPD2, AMY2A, ANK1, ANPEP, ANTXR1, ANTXR2, ANXA3, ANXA5, ANXA6, AOC3, AP2B1, APMAP, ARHGAP18, ARHGDIB, ARPC1B, ARPC3, ARPC4, ARPC5, ATIC, ATP5F1A, ATP5F1B, AXL, B3GNT8, B4GAT1, BASP1, BID, BIN2, BLVRA, BLVRB, BPGM, BST1, CA1, CA2, CA3, CACNA2D1, CADM1, CALML5, CALR, CALU, CAPZA2, CAST, CAT, CAVIN2, CCN2, CCN5, CCT2, CD109, CD248, CD36, CD58, CD59, CD93, CD99, CDH1, CDH13, CDH2, CDH5, CHGA, CILP2, CKM, CLIC4, CLSTN1, CNDP2, CNTFR, CNTN1, CNTN3, CNTN4, COL18A1, COL1A1, COL1A2, COL6A1, COL6A3, COMP, CORO1A, CORO1B, CORO1C, COTL1, CPA1, CRELD1, CRISP3, CRTAC1, CSF1R, CSRP1, CST6, CTSC, CTSF, CTSH, CTSS, CTSZ, CYCS, CYFIP1, DAG1, DBH, DBI, DBN1, DDT, DKK3, DMTN, DPEP2, DPYSL2, DSC1, DSG2, ECM1, EEF1G, EFEMP1, EHD1, EHD3, EMILIN1, ENDOD1, ENG, ENO1, ENPEP, EPB41, EPB42, ESD, EXT1, EXTL2, FABP4, FABP5, FAH, FAM20C, FAM3C, FBLN1, FBLN5, FDPS, FERMT3, FGFR1, FKBP1A, FLNA, FTL, FUCA1, G6PD, GALNT2, GAPDH, GGH, GLIPR2, GMPR, GOLM1, GOT1, GP1BA, GP6, GPNMB, GPX1, GRB2, GSTO1, GSTP1, H2AC4, H4C1, H6PD, HBA1, HBB, HBD, HBG1, HCLS1, HEG1, HEXB, HK1, HLA-A, HLA-B, HPCAL1, HPRT1, HPSE, HSP90B1, HSPA1A, HSPA5, HSPA9, HSPB1, HSPE1, HSPG2, HYOU1, ICAM1, ICAM2, ICAM3, ICOSLG, IDH1, IDH2, IGF2R, IQGAP2, ISLR, ITGA2, ITGA2B, ITGA6, ITGB1, ITGB3, KIF2A, KIT, KRT1, KRT10, KRT14, KRT2, KRT6A, KRT9, L1CAM, LAMA2, LAMB1, LAMC1, LAMP1, LAMP2, LASP1, LCN2, LCP1, LCP2, LDHA, LDHB, LDLR, LGALSL, LIMS1, LMAN2, LRP1, LRRFIP2, LSP1, LTA4H, LTBP1, LUM, LYVE1, MAN1A1, MAN2A1, MAPRE2, MARCO, MB, MCAM, MDH1, MEGF10, MEGF8, MEGF9, MERTK, MINPP1, MMP2, MMRN1, MMRN2, MPO, MPP1, MRC1, MRC2, MSN, MTPN, MYH9, MYL9, MYLK, MYOC, NAP1L1, NAPA, NAPRT, NBL1, NCAM1, NCAM2, NECTIN1, NEGR1, NEO1, NEXN, NHERF1, NID1, NME1, NOTCH1, NOTCH2, NOTCH3, NRCAM, NRGN, NRP1, NRP2, OAF, OLFM1, OSCAR, OSMR, P4HB, PAM, PCMT1, PCOLCE, PDE5A, PDGFRB, PDIA3, PDIA4, PDIA5, PDIA6, PDLIM1, PDLIM5, PDLIM7, PEAR1, PEBP1, PEBP4, PECAM1, PEPD, PFKP, PFN1, PGAM1, PGD, PGK1, PGM1, PGM2, PIGR, PIP4K2A, PKHD1L1, PKM, PLEK, PLS3, PLXDC1, PLXDC2, PLXNB1, PLXNB2, PM20D1, PNP, PODXL, PPP1CA, PRAP1, PRCP, PRDX1, PRDX2, PRDX3, PRDX6, PRG2, PRKAR1A, PROCR, PRSS2, PSAP, PSMA1, PSMA6, PSMB1, PSMB2, PSME2, PSTPIP2, PTPN6, PTPRC, PTPRF, PTPRG, PTPRJ, PTPRK, PTPRM, PVR, PYGB, PYGL, QSOX1, RAB27B, RAB7A, RAC3, RAD23B, RAN, RANBP1, RAP1B, RASA3, RECK, REG1A, RELN, RENBP, RHOC, RNASE1, ROBO4, ROCK2, RTN4RL2, SBSN, SELE, SELENBP1, SELL, SELP, SEMA4B, SEMA7A, SEPTIN6, SEPTIN7, SERPINB6, SH3BGRL, SH3BGRL2, SH3BGRL3, SIRPA, SKAP2, SLC3A2, SLC4A1, SNAP23, SND1, SOD1, SOD2, SPARCL1, SPINK5, SPTA1, SPTB, SPTBN1, SRC, SSC5D, STAB1, STIP1, STXBP2, SULT1A1, SVEP1, TAGLN2, TBCA, TCP1, THBS1, THBS4, TIE1, TIMP2, TJP2, TKT, TMOD3, TMSB10, TMSB4X, TNC, TNXB, TPD52L2, TPM2, TPP2, TREML1, TUBA1B, TUBA4A, TUBA8, TUBB, TUBB1, TUBB4B, TWF2, TXN, TXNDC5, TYMP, UBASH3B, UBE2N, UBE2V1, UGP2, UMOD, UNC13D, VASN, VASP, VCAM1, VCL, VCP, VIM, VNN1, VSIG4, WARS1, WDR1, WDR44, YWHAZ, ZNF185, ZYX
Column: mmc10.xlsx-Sheet1-Unnamed_1

Genes (222): A1BG, ACE, ADA2, ADAMTS13, ADIPOQ, AFM, AGT, AHSG, ALCAM, AMBP, ANG, ANGPTL3, ANGPTL6, ANXA1, ANXA2, APCS, APOA2, APOA4, APOB, APOC1, APOC2, APOC3, APOC4, APOD, APOE, APOF, APOH, APOL1, APOM, APP, ATRN, AZGP1, B2M, BCHE, BTD, C1QA, C1QC, C1QTNF3, C1RL, C1S, C1orf56, C2, C3, C4A, C4B, C4BPA, C4BPB, C5, C6, C7, C8A, C8B, C8G, C9, CAMP, CCL14, CCL5, CD14, CD163, CD44, CD55, CD5L, CETP, CFB, CFD, CFH, CFHR1, CFHR2, CFHR3, CFHR4, CFHR5, CFI, CFP, CLEC3B, CNDP1, COLEC10, COLEC11, CP, CPB2, CPN1, CPN2, CPQ, CRP, CST3, CTSB, CTSD, DEFA1, DPP4, EGFR, ENPP2, ERAP1, F10, F11, F12, F13A1, F13B, F2, F5, F7, F8, F9, FAP, FBN1, FCGR3A, FCGR3B, FCN1, FCN2, FCN3, FCRL5, FETUB, FGL1, FGL2, FLT4, FSTL1, GC, GPI, GPLD1, GPX3, GRN, GSN, HABP2, HGFAC, HPR, HPX, HRG, IGF1, IGF2, IGFALS, IGFBP1, IGFBP2, IGFBP3, IGFBP4, IGFBP5, IGFBP6, IGFBP7, IGLL1, IL1RAP, IL6ST, ITIH1, ITIH2, ITIH3, ITIH4, ITLN1, JCHAIN, KLKB1, KNG1, LBP, LCAT, LGALS1, LGALS3, LGALS3BP, LILRA2, LPA, LRG1, LTF, LYZ, MANF, MASP1, MASP2, MBL2, MET, MMP9, NUCB1, OIT3, ORM2, PCSK9, PF4, PF4V1, PGLYRP2, PI16, PLA2G7, PLG, PLTP, PON1, PON3, PPBP, PPIB, PROC, PROS1, PROZ, PTGDS, PZP, RARRES2, RBP4, RNASE2, RNASE4, RNASET2, S100A4, S100A8, S100A9, SAA1, SAA2, SAA4, SELENOP, SERPINA10, SERPINA11, SERPINA3, SERPINA4, SERPINA5, SERPINA6, SERPINA7, SERPINB1, SERPINC1, SERPIND1, SERPINE1, SERPINF1, SERPINF2, SERPING1, SHBG, SLPI, SNED1, SOD3, SPARC, SPP2, SRGN, TCN2, TFRC, TGFBI, TIMP1, TTR, VTN, VWF
Column: mmc10.xlsx-Sheet1-Unnamed_5

Paper: PMC10945182
